Paper: PMC11771784
Source: Rummagene, which extracts columns of genes from supplementary tables. Genes are given as human symbols even where the study used another organism, and not in the table's order.

Column: JCH-27-e14968-s001.pdf-19-Unnamed_0
Genes (12): SERGEF, NUCB2, KCNJ11, C11orf58, RPS13, TPH1, GTF2H1, PLEKHA7, SAAL1, PIK3C2A, HPS5, NCR3LG1
